Paper: PMC8391540
Gene lists read by software from the paper's tables and supplementary files (Rummagene). Names were converted to human gene symbols, whatever the organism studied; row order is not kept.

Column: cells-10-01930.nxml--Protein_Name
Caption: proteins (listed in Table 1) and classical CSF AD biomarkers showed different significant associations (**Table 2**)  Spearman’s correlation coefficients between the most discriminatory PEA-tested proteins and classical AD biomarkers within the AD-MCI group. For abbreviations of PEA-tested proteins, see Table S1SIRT2HGFMMP-10IL-10RBuPACXCL5LIF-RCX3CL1SCFFlt3LTWEAK
Genes (9): CX3CL1, IL10RB, HGF, CXCL5, LIFR, TNFSF12, MMP10, KITLG, SIRT2
